Paper: PMC13399617
Gene lists read by software from the paper's tables and supplementary files (Rummagene). Names were converted to human gene symbols, whatever the organism studied; row order is not kept.

Column: v1.xml-TABLE_1-Gene_symbol; v2.xml-TABLE_1-Gene_symbol
Genes (7): ACTA2 CDH2 FN1 G6PD GAPDH GCLM GSR

Column: v1.xml-TABLE_2-Gene_ID; v1.xml-TABLE_2-Symbol; v2.xml-TABLE_2-Gene_ID; v2.xml-TABLE_2-Symbol
Genes (7): G6PD GCLM GSR GSTA4 GSTM3 MGST1 MGST2
